Source: Rummagene, which extracts columns of genes from supplementary tables. Genes are given as human symbols even where the study used another organism, and not in the table's order.

Genes (102): A2M, ACTB, ACTBL2, ACTG1, ACTR1A, ACTR3B, ALB, ATP5F1A, BZW1, C3, C5, CALML3, CCT4, CCT7, CETN3, CPSF6, CSDE1, CTNNB1, DAB1, DDA1, DDX1, DNAJA2, DPY30, DSP, EEF1G, EIF3CL, EIF3E, EIF3K, EIF4E2, ERH, F2, GAB1, GAPDH, GNL3, H2AX, H2AZ1, HADHB, HBA2, HBB, HELLS, HSP90AB1, HSP90B1, HSPA1L, HSPD1, IGF2BP1, ITIH2, ITIH3, KPNB1, KRT13, KRT14, MCM5, MYH11, MYH13, MYH2, MYH8, NAP1L4, NEDD9, NEK6, OGN, P4HB, PGAM1, PGK1, PLEC, POLR2I, PPIA, PPP1CC, PPP2R2A, PRDX1, PRDX4, PSMA1, PSMA5, PSMD7, PZP, RAC1, RBMX, RPL14, RPL22, RPL23A, RPL26, RPL36, RPL9, RPS15, RPS5, RPS9, RTRAF, SMC3, SNRNP200, SNRPC, SNRPD1, SNRPE, SPTAN1, SSH1, TJP2, TRA2B, TUBA1B, TUBG1, U2AF1, U2AF2, UBR5, UPF1, WDR5, YWHAG
Column: 41467_2017_1107_MOESM4_ESM.xlsx-Proteins-Unnamed_10
Caption: Previous studies showed that DLC**1**  Supplementary Data 1

Paper: PMC5662599
